Paper: PMC10778837
Source: Rummagene, which extracts columns of genes from supplementary tables. Genes are given as human symbols even where the study used another organism, and not in the table's order.

Column: ijms-25-00486.nxml--Name_of_Node_Protein
Caption: or interactions that a certain protein has with other proteins in the network. In **Table 2**  The node degree of proteins in our network. Only proteins with node degree over 10 are shownALBApoA1AHSGFGAAPOHPLGAMBPF2FGBFGGHPA2MSERPINC1
Genes (12): AHSG SERPINC1 HP APOH A2M PLG FGA ALB F2 FGB AMBP FGG
